Paper: PMC10772821 (part 4 of 5)
Source: Rummagene, which extracts columns of genes from supplementary tables. Genes are given as human symbols even where the study used another organism, and not in the table's order.

Column: mmc2.xlsx-Supplementary_Table_S2-Unnamed_165
Caption: Supplemental Table S2
Genes (1615): UBE2I CDK2 UBE2L3 PAFAH1B3 OPRL1 ABCC1 RBL1 KYAT1 KATNB1 DCP2 IMP4 COX7A2L BNIP1 ESPL1 SMARCA5 RRM2 MED21 ZBTB24 RAD54L EXOG SNRPA DCAF7 DLGAP5 RSL1D1 DNAJC9 RMND5A NFX1 ARHGEF1 NASP BLM SUCLG2 UCHL3 MYB EFCAB11 CDC45 TTF2 HLTF SET EED MED1 ATP5MJ WAPL SRSF11 SSB ECD SRPK1 CD79A RHOH PTPN22 CDC6 UFD1 GINS1 NNT ACYP1 DUT ANKRD26 DDX27 GNAT1 IL10RB CCNB2 UBE2D2 SART3 CNOT8 SMARCA4 NUP205 SSR1 TXN MYC PRPF19 TARBP1 KXD1 HMGCR FBLN1 TBPL1 ING2 PIGF DNA2 PSMA1 VDAC2 LSM3 NUTF2 TOP1 WASHC5 RB1CC1 RPS6KB1 GTF2H1 BFSP1 RASSF8 RCN2 MYCBP POLD3 HTR7 TPR DDX46 FUS U2AF1 NSD2 PFDN6 HPS1 SNRPC CREG1 GEMIN2 XCL1 ZNF318 IL12RB1 ITGB3BP AIFM1 TMEM131L MSH6 GTF2H4 SRRT HMGN2 HINT1 ADAM19 ARHGAP11A SUPV3L1 EIF3H EDEM1 KHSRP ATF4 LARP4 PLIN3 GTF2A2 ARID1A PSMA2 GSTT4 ACTB P2RY10 DARS1 HIRA KRT32 ADNP2 U2AF2 MASP2 SYK EDRF1 DESI2 COX5A PCYT1A C1D UBE2E1 COPB1 NUP88 CKS1B NACA HNRNPUL1 CHUK RGS10 PRKRA RTCA BTAF1 NUP214 FAM76A TUBA1B BCL7B HPRT1 HK2 WFDC8 MRE11 SUZ12 DDX19A UBTF RPL18A VAV1 USP13 MNAT1 GOSR1 ATP5PO NCK1 LAIR2 TYMS MTX2 ZMPSTE24 GRM1 HDAC1 CHST7 FGF18 EXOSC8 INTS10 YAF2 CD1C ATP6V0A2 EIF2S1 H4C3 ESR2 XPNPEP1 PFKFB3 PSMC6 DLST CRHR1 PDAP1 MXRA7 SAC3D1 TAF5 ALG8 FUT4 AOC2 GAPDHS LAMTOR5 DDX10 ZC3H4 HMGA1 PARG HSPH1 LMNB2 LBR OSBPL3 NME2 COX17 DDX52 CSF3 FANCC CEP57 HMGXB4 TTC39A P2RX3 UQCRH GAK IFRD2 WNT11 KHDRBS1 EXOSC7 CD96 MLN MAPKAPK5 FANCL RFC5 RPL27 YME1L1 UCP2 XRCC6 PTTG2 EFNA3 LPAR4 NUDT1 IFT20 NRL C1QBP ITGA2B ECE2 ACLY MRPL12 TCP1 ACTR3 LIG3 GPD2 RPL5 ANKLE2 AIM2 PMPCB RPS7 F2RL3 NPHP1 PIBF1 DCK PROP1 GTSE1 RFC2 RPLP2 IGBP1 INPP5E INHBA GRK6 C6orf62 ELAC2 CLNS1A PRPS2 MTR NSA2 CENPE ATP5MF NAT1 ZBED4 ORC5 BAZ1A TFDP2 STAT5A ERCC6 NDUFB3 TAGLN3 ENOX2 AATF H2AX TOP3B ZZZ3 ETF1 MRPL58 PPP2R1B XPO1 PIK3CG UBE2N RCC1 UQCRC2 MRPL33 TRIM14 TFAM SIT1 ITGA4 TOMM34 ELOC NUP42 PLK4 SLC20A1 SMARCD2 AK2 TM9SF4 DUSP11 PRMT3 PSMD9 EIF4A3 MVK RPL6 RPL4 PAX4 ZNF250 PIK3CD SYNCRIP RPS27A TDG SMAD2 RRN3 TFRC HDGF RAB30 ARIH2 PDE6A CUL9 POU4F1 PDE12 CYB5B ATIC KLRC4 CORO1A PA2G4 TBC1D1 DMAC2L ERP29 CPT1A IRF4 PWP1 CD19 GNPAT OR2F1 RPL27A RNF114 RFC4 TAF5L PDS5A CDT1 SNRPD2 TGM5 PAICS SIM1 LYPLA1 BPI RABGAP1L LY86 RBM3 RAB28 TGDS NAE1 KLHL18 HNRNPU MTA1 SUB1 ANP32E GTF3C2 MAPK8 HSPA8 VBP1 CCNG1 ARHGDIB BCL2L11 FADS1 TIPRL UTP3 IFI16 FAM120A LMNB1 M6PR DPH2 FOXK2 FARSA ZKSCAN4 HNRNPK PRMT1 TOPBP1 SEL1L3 ORAI2 WRN PRPF40A CD47 PLXDC1 TNPO3 CDV3 POLR2G POLR1C IRAG2 AKIRIN2 YARS1 ADAM10 PMPCA LARS2 NDUFV2 BAGE PVALB THOP1 MATR3 LSM5 RAD51 PCBP4 ACTL6A SLC16A1 RAD51C MYL1 NEMP1 OXA1L RPL14 TIMELESS TMSB4Y COL21A1 STIL LIN7A ORC3 RASA3 MPHOSPH10 MEN1 WEE1 ARNT COL6A1 POLE3 TRIM24 PSMA6 NAA10 EWSR1 PCBP1 PSIP1 E2F5 ARPC2 WDR43 IQCB1 WDHD1 BUB1B ING3 EIF3F HNRNPAB FTSJ1 POLB CHERP PFAS LTA TRIP13 IGF2BP3 SLC36A1 ATP6AP2 CDC25A GALNT1 DDX49 KCNA1 BRAF PMS1 RNASEH1 PWP2 KNTC1 PNN TIMM44 DDB2 RPL11 RPL12 THAP12 RNASEH2B TK1 IPO7 CRLF3 MMP20 PEX5 MTG1 GLE1 BTK LARP7 RPIA LIG1 BYSL JTB NUCLEOLIN PDCD2 SEC61B VENTX CEBPG PSMC3IP H2AZ2 ST3GAL2 ZPR1 PRPS1 AURKA LSM1 ZNF195 RPS17 EEF1E1 MS4A2 CUL2 HNRNPA2B1 CCND3 FANCI CEP68 DIMT1 PARP2 PTPN7 COX11 HMMR PPIG MAPRE1 LYRM9 SNAPC5 ZNF8 LARP4B GRIK1 CSNK1G2 MFN1 RAE1 BARD1 NXPH2 NONO BNIP2 STK24 NMT1 NFYB TAF4 CXCR4 BRCA1 ARCN1 HDAC2 TCL1A POM121 TFAP4 NAP1L4 TP53 IFNA2 CCL3 SNRPD1 PPEF2 CYP1A1 HMGB2 PTPRJ ATAD2B DGUOK GRIP2 RPA1 LCP1 MLANA CD180 PTTG1 GRP HNRNPL ZC3HAV1 IFNAR1 RUVBL1 VARS1 IGF1R ZNF345 IKZF1 CDX2 SRSF1 EXOSC10 MKI67 SIM2 UBE2C EIF3B TEC RFC1 ATP11B ASH2L PLAGL2 PPP1CC CDKN2C RPS21 TCF3 TAF9 EEF2 APEX1 GALNT2 DIAPH1 NUP50 TRIM28 ATP6V1H NBN GRAMD4 AP1G1 PELP1 RPS6 P2RY11 NPM1 SERBP1 STK17B METTL13 XRCC3 CNOT9 COX6C RANBP9 PNMT CDC23 POLR2D TCERG1 PABPC4 SNX4 ZNF157 TSR1 SP2 PSMB2 CAST LDHA ACAT2 ORC2 JRK DIDO1 HNRNPM PNO1 BCAT1 EEF1G CCNC LTK TAF4B SPIB FOXM1 ATP5PF CCNA2 SENP3 ZNF207 MAGEA1 PABPN1 E2F1 SEC61G SEMA3D RBBP5 PTP4A2 MRPS27 SEMA7A ZBTB35 CSE1L HSPE1 TNFRSF17 TEX30 NCBP2 NOP16 PDCD10 FOXD1 TACR3 PSMC4 BOP1 DNAJB4 CCNT2 MTHFD2 EIF3E RWDD3 SMNDC1 EIF5B KIFC1 ICE1 RAC2 DDX18 CBX5 PTPN1 CREBZF GSR CDC7 SAP30 ANXA13 LDHB RIBC2 POP4 RPS23 ISG20L2 UCK2 PAXIP1 STAG2 SPC25 PTBP3 CLINT1 PPP2R5C EPHA5 GSPT1 NCBP1 DNAJC7 LAMC2 PGK1 UBA2 KPNA2 OXSR1 TTYH2 AURKB COX7B BLK SREK1IP1 OARD1 PARP3 MLLT10 ATF2 SAPCD1 SF3B1 SWAP70 TNFAIP8 TOP2A R3HCC1L UTP20 PSME2 SFT2D2 CAPZA1 EPM2A RRS1 PFKFB2 TAF11 TMEM243 TGIF2 DDX39B NCAPD2 HCRT CENPA PDS5B EYA4 KIF21B HTR3A COL1A2 RPL7 CCL23 MRPL19 UBE2J1 SDHB AIMP1 DOLPP1 CDC14A ILF3 PPP2R5E EIF3M FBL HNRNPA3 SRSF10 TMEM123 NKRF PMAIP1 MSL3 ALKBH1 WDR77 SRP72 HSF2 PABPC1 ARPC3 MTF2 SLC14A2 RRP7A MAPK11 STRN BTF3 EIF2B5 RAB3GAP2 POT1 SLC19A1 CCNE1 P4HA1 GTF3A MED6 RIMS1 TMPO TMEM106C ABCE1 EIF3I UBE2K CLP1 STMN1 SLC1A5 DR1 PTBP1 RPL36AL LSM7 EIF1AX DNAJC2 TBX1 RPL35 CHAF1A MBNL1 AFF2 DHX9 HSPA4 CDC123 MAP4K1 MAT2A BUB3 SRP9 NCAPH RAN WAS ME2 NUP133 LSM2 CEBPZ BMS1 TOR1A AP1G2 POU2AF1 WTAP MAGEA4 ENO1 SF1 RPL23 MOB1A MRPS31 DPM1 SMC4 PLEK CBX3 MDM2 SLC1A4 H2AZ1 RPS3A REL PRPSAP2 RECK KIF20B GTF2F2 PIGB TAF6 POU6F1 RPL9 TBP HCCS SAXO6 H4C13 HMGN3 SNRPB ADAM17 RPS5 CDC27 NUP155 CEP162 MBD2 RNFT2 RGS19 MDM4 MED20 EIF3K SLC16A5 NPM3 FUBP1 PAFAH1B2 RPS19 FGF6 ACOT13 ALX3 DHX15 ERAL1 PHOX2B SRSF3 GRB2 SIKE1 GCFC2 RUVBL2 CDC16 ZNF202 RIF1 XRCC2 SNAPC1 FAS TMX1 IDO1 LRRC42 KIF14 ASF1A CD1A NCKAP1L CHEK2 SNRNP200 KHDRBS2 RGS13 ATXN10 ZNF43 KYNU CD40 GNA13 PSMA4 TFDP1 CNOT1 GP1BA CD37 TOMM40 KCTD20 ZNHIT3 PRP4K RECQL4 ENSA ERICH1 RARS1 CCT7 DLD SRSF8 GIP AHCY LSM6 PUDP ATP1B3 CDH8 RNF2 APOBEC1 GTF2B EXO1 CCNB1 CBFB RECQL SPTB CAD TPX2 MCM5 RBBP7 SSRP1 CALR RPL22 PPIA ARHGAP19 IGLL1 B3GALT5 RFC3 COA1 DDX19B POLA2 H3C11 UBE3C FRG1 DAP3 SNRPE PPIL6 CSTF3 NUP160 QTGAL TCF20 SMC1A ZNF804A MRPL3 COPS5 CNTRL EPB41 MAX AZIN1 MGAT2 HAT1 KRT31 ACVR1B GIT2 FDFT1 SRSF2 GTF2E2 EZH2 CBFA2T3 POLR3G PSMC2 CPSF4 TNF CCT2 MED24 CSNK2A1 GPR15 COASY PAX5 IL4 POLR2B PIAS2 CLPX NOC2L RPL24 UBE2D3 PLCG2 PPM1A GGCT UVRAG PES1 NRAS CD79B NUDT21 CCT8 TBC1D31 KPNA6 MS4A1 CCT6A ILF2 RPS24 ATP13A3 DBF4 EFNB1 TROAP SRM NRG2 BUD31 MR1 SLC7A5 SRP19 ME1 MCCC2 ZFR CENPI ZNF273 AURKC RANBP1 SOX2 CNOT3 PPP1R8 YWHAB KIF2C GLMN NOP14 EIF4E2 RNASEH2A CKAP5 CRCP HSP90AA1 SMC5 GNB3 ATXN2L SLC25A5 EEF1B2 ATXN3 TRAP1 SLC10A2 CTAG2 KIF11 SHH BCAS2 KRT9 CHD4 LSM4 EP400 MTOR ZNF134 POLR2H EIF4B PCNA ODC1 USP19 MYO1A PCMT1 KARS1 RABGGTB XPOT PAX2 VRK1 INSIG1 EIF5 EIF4A1 HDDC2 GCSH SEC23IP USP1 TRA TRA2B SSBP2 NECTIN1 PPIH DDX11 TELO2 TBCE PTMA DDX21 PPP6R1 POLA1 SAFB RGS6 POLD2 TCOF1 JCHAIN TKT GGH FEN1 NOS2 CARM1 DBI ANP32B B4GALNT1 CDC20 RAD51AP1 PHB2 THOC2 HAUS3 SUMO2 MACROH2A1 IARS2 MAP3K9 CCNE2 EIF1AY GJB5 ZNF22 CKS2 TBX6 UBAP2L PRDX3 DDX39A MTREX BZW1 ZNF266 IL2RG IKBKE CDC25C HAUS7 PSMB1 PSMA5 STOML2 SMG7 MYOD1 MYBL2 ARPC4 DUX1 RPLP0 PSMD10 CCT3 GPN1 MIF ST6GALNAC4 SMARCC1 OAS2 ABO SUMO1 PDK1 CD2AP KRT2 TMED5 IMPDH2 HTR2A MAP3K4 MFAP3 PSMA3 PKMYT1 SHMT2 RELB RPL15 YIPF4 NPAS1 TXNL1 CASK BRCA2 ATM CENPF RSAD2 RCOR1 CTR9 G3BP1 INVS LIAS IRF2 NOAZFP RB1 UPF2 MFNG HOXD10 MAK16 RPL19 TNK1 STX2 RBM34 POLR3D YY1 TPP2 PPP6C RPS6KB2 CSNK2A2 ATR PIGC GNL2 RNF6 EBNA1BP2 TAOK2 RAD1 TOP2B SULT4A1 TRA2A GPR3 POLR2J AFG3L2 AP3B1 DNAJC24 GALNS BLNK SNRPB2 GSS SLBP PCLAF CASP7 ALOX12 IDH3B HNRNPH1 MTAP ADNP ITPK1 PSMD14 HMGN4 LSM14A DNMT1 BFSP2 GAPDH ACADM HMGB3 PIM2 HNRNPD RPL21 FDPS INTS9 ERI2 ADAM22 MTNR1B HNRNPC RALY KIF23 CDK4 NR1I2 SCFD1 CFAP20 UTP18 SNX15 TAF12 UBFD1 CTSO OIP5 IRAK1 MPHOSPH9 DDX51 IARS1 POLR3C PTPN2 PITPNB TXNL4A MSH2 RNF126 SLC16A6 PDHA1 CNBP RPL31 NGDN FABP5 HNRNPA1 TSNAX MTIF2 SRSF9 FLT1 KRAS ITPKC ZBTB33 USP34 SH2B2 KPNB1 SSBP1 ZNF24 RPA2 TATDN2 SLC6A6 EIF3D XPC UBE2M NOP2 PLCB4 MIEF1 ATP5PB CETN3 TBL3 SRRM1 BAX GDI2 CHRND SLC6A7 GPR18 PCGF1 DEK MTERF1 NAP1L1 CACNA1E POLE PSME4 BLMH STARD7 ANAPC5 DGKE ABCF2 RACK1 PSMD7 ADA ELAVL1 TBX5 RBM42 KCNA6 CRHR2 BET1 GMPS METAP2 NDC80 IFT25 TRIM27 TRIM31 EIF4H SPAG5 HLA-DOA CDKN3 CUL1 RPP40 IMPA1 RXYLT1 RALGAPB ERH MRPL23 HNRNPR USP10 PSMB7 ADK TRIAP1 KCNN3 RPS20 COMP TUBGCP3 MAP1LC3B SMC3 ORC1 SNRPD3 CYCS CTPS1 R3HDM1 HMGN1 SIGLEC7 GPR37L1 GTF2A1 COPS3 ALDH5A1 GYPE PGAP2 HNRNPF POP5 RNGTT WARS1 RPL10A POLE2 ZNF337 BAG1 BAZ1B MTDH PRKDC HSPD1 MEA1 ADSS2 PRRC2C AP3S1 ELOVL5 ACTR2 PPP3CC FAM216A IDI1 ELF1 NHP2 PSMB8 PRKCA NDUFS1 GFI1 PRPF31 HSPA9 TSFM PARN SMC2 SNRPA1 RBMX GTF2E1 SQLE ZC3H15 NUP62 TTI1 RPA3 CD38 EIF2S3 HEXA CHAF1B NXT2 CIITA PCCB E2F4 RPL23A PDE1C CTCF E2F3 RBBP6 IMMT MCM7 EPRS1 RFX5 CHEK1 KIF2A SMARCB1 TRAPPC6A GEMIN4 MFAP1 ASTN2 CYP2C18 FGF8 MCM2 RUNX1 MCM6 PKN1 PPM1G TOE1 VAMP7 SORT1 PHTF2 TIAL1 SNRPF MCM4 CDK7 ATP5F1A DNASE1L1 CD27 BOLA2 GLRA3 CENPC PCDHA12 SNRNP40 GART ZNF184 PLCG1 NEK2 AGPS PFDN4 DDI2 NUP153 PPIL2 MAGOH NUP188 PPP1R2 ABCG2 SH2D1A PSMD3 UNG BCL7A BRAP ARC CD22 PRDX1 SLC25A46 MAD2L1 DHX16 RREB1 SF3B4 NSL1 HS2ST1 RPS15A RRP1B COL19A1 MYCL KYAT3 SNW1 MAN1A2 CASP3 SMARCD1 ZNF37A NPIPB15 DAXX COL10A1 NSMAF PVR ASNS PLK1 CNIH1 METAP1 KHDC4 MRPS18B OGG1 GPLD1 RAD21 PTDSS1 SNRPG KRT20 PRPF4 TBCA DPT CDK5R2 TTK STK35 UBR5 MBD4 SF3A3 ZNF101 HDAC3 FNBP4 UBE2G1 XRCC5 SP100 TGFB1 ANAPC10 NUP210 MCM3 CIAPIN1 FH CA7 ABCB7 RBCK1 ADSL RPL30 PAK2 PSMB4 RABEP1 GTF2H3 RNPS1 JARID2 PPM1D CAPRIN1 MAZ NR2C1 DHFR IPO5 POLR3F SLC15A1 DKC1 TRAF4 RPL37 CDK13 FOXA2 VHL CEP43 PAX3 NFATC3 ANP32A CCNH ACVR2B LPXN PTGES3 SFPQ YWHAE ABRAXAS2 TARS1 VDAC1 FCHO1 FXN PUM3 DTYMK SREK1 PARP1 GTPBP1 CCT5 RAD17 NOX1 TIMM8A PSMG1 DNTTIP2 CEP135 NUFIP1 NELFA MPHOSPH6 TAF2 CYP51A1 MC2R MICB EIF2S2 POLG NOLC1 CASP2 URB2 CDK1 RPL17 TARDBP IRF5 MMS19 CCT4 CUL4A SLC7A6 RBBP4 BUB1 RPS25 PYCR1 PRIM1 CCNF ATG12 TLK2 AHSA1 ERCC3 VAMP1 DLAT DOCK2 IGSF9B IRF8 IRX3 PDHB PIK3CB HNF1A RRP9 HMGB1 ETFA PHF20 ZWINT UBE2S HTRA2 NUP93 RRM1 RPL36A SKP2 ARFGEF2 NME1 API5 NDUFS6 SLC7A1 MELK RAP1B TCEA1 MDN1 RFTN1 NFATC2IP EIF5AL1 RBBP8 ADAM20 RASSF1 KATNA1 CLASRP SFI1 YBX1 NOP56 AIMP2 TIMM17A ABI1 EEF1A1 BMP7

Column: mmc2.xlsx-Supplementary_Table_S2-Unnamed_166
Caption: Supplemental Table S2
Genes (758): PRC1 TUBG1 CHMP2A PRIM1 IQGAP3 SKA3 GIGYF2 MAD2L1 PLAGL1 SIRT2 BIRC3 SMC1A CDCA2 PKMYT1 ORC2 PSMD10 ANAPC15 LATS2 DSCC1 CSNK1E RBL2 CDC23 PSMB3 CDK2 PSMB10 NEDD1 PSMD6 PSMC2 PSMB7 USP44 REEP3 RRM2 TICRR TAOK3 GFI1 NUP62 NUP107 DLGAP5 NSL1 ITGB1 CLASP2 CDC26 STAG1 SBDS PSMD11 CNOT9 GSPT1 RNF2 HAUS1 ACVR1B MISP PSMC1 RGS14 CDC25B CNEP1R1 KNL1 DCLRE1A PINX1 PLK5 FLNA RHOA SFN UBA52 KATNB1 PSMC5 DCTN3 MUC1 TADA3 PPM1D CHEK2 E2F6 CEP192 UBE2E1 CDK6 CHMP5 INTS13 CDK1 PRKAR2B USP3 XRCC2 HMMR TXNL4A PBK CSNK2A1 MCM7 NDEL1 CCNB1 TGFB1 SPRY1 MCM6 CUL2 GTSE1 SNX18 USP16 CETN2 CEP76 RAB11A ZWILCH MDM4 MAD2L2 ORC4 PHF13 ANAPC4 ARL8A CENPW FBXW5 AAAS SSNA1 HEPACAM2 NEK6 CNOT10 USP37 ORC6 ID2 PPP1R12A CUL7 TENT4B MDM2 CDK5RAP2 BIRC5 RTEL1 TOP2B KIF3B CCNF KIF2B PSMC6 RAD21 CDC20 NCAPG MCM4 NUP188 PCM1 SGO1 PSMD12 PRMT1 XPC PSMG2 PAK1 ARPP19 SETMAR SPDYA PSMB2 STAMBP MNAT1 CALM2 RRM1 TENT4A GPR132 CENPT CCNA2 BTRC SKA1 CCNB2 UBE2I TAF2 CUL3 CLIP1 SPTBN1 CEP152 CTDNEP1 KPNB1 PSMD14 E2F8 PPP2CA CEP55 NDC1 CCND1 BACH1 INO80 PSMA2 CCNG2 CDC25A NUP85 VPS4B CUL1 HAUS7 PSME1 STAG2 CNOT3 TOP2A MAP9 TUBB4A PSMB1 WDR81 PSMD1 HMGA2 ALMS1 KIF11 PPP2R2A NUDC SYNE4 KLHL9 UBC RPS27L HUS1B BRCC3 CHEK1 BUB1 CDC25C CRADD CCNE1 CHMP1B HUS1 RPA2 MYH10 PLCB1 BANF1 ANAPC10 CHMP4A CNOT6L PRCC DCTN2 FBXO43 WEE2 SPC24 CLASP1 NES CDCA3 HELLS ZWINT BIRC2 CIT EMD RANBP1 CKAP5 TUBGCP2 PSMA3 RPS6KB1 SKP2 CKAP2 POM121C PSMD7 CENPE CDK7 NUP42 KIF22 KNSTRN ANAPC2 PRDM5 SNX33 CPAP MCM10 TFDP3 PAFAH1B1 CNOT6 NLRC4 BLM RBBP8 RCC1 TUBA1A MAD1L1 FOXN3 PSMD2 CNOT1 SYF2 POLE2 XIAP EML1 REEP4 BAX ZNF385A NUP214 KLHL21 PSMD13 ORC1 AURKB RB1 CASP2 MAD2L1BP CDK11B SETDB2 RPS3 SPDL1 CDKN3 POLE NUP58 NUP43 FER GOLGA2 TUBGCP3 TRIOBP RAE1 CDH13 CEP290 PAK3 CNOT11 NCAPD2 OPTN CEP41 CD2AP CALM1 NUP54 PSMB5 LZTS2 PSMD5 TPR LATS1 CDKN2B CDC5L TPX2 EIF4E CCNY CACUL1 PDCD6IP CCNG1 FBXL7 CSNK1A1 CEP250 BCL2L1 CSNK2A2 ORC3 CAMK2A NUSAP1 CHFR RPS27A PCNT MASTL SFI1 RPA4 YWHAG CDC45 TTK PSMC3 DNM2 SPAG5 EML4 NUP160 CDC7 CCNE2 LRRCC1 NUP37 NPAT TEX14 CEP57 MARK4 PBRM1 BECN1 ARID3A TUBB4B EPS8 CEP135 PPP5C DLG1 ESPL1 USP9X STIL PIDD1 PDS5B WNT9A TTN KLF11 CHMP2B SPC25 CENPN CDK3 MDC1 BIN3 FANCI KIF2C CENPF DBF4 NUP153 PHF8 ZNRD2 TFDP1 KMT5A USP17L2 TUBA4A RRS1 ZPR1 CDCA8 PPP2R5C CDK14 GINS2 PIM2 MAPRE2 EYA1 NCAPD3 NDE1 RPS6 CDKN2D MCMBP CAMK2D RAB8A ACTR8 TIPIN GORASP1 E2F7 CUL5 E4F1 SKA2 UBB NABP1 ANAPC13 PRKDC NEK11 CNOT2 FSD1 BUB1B CAMK2G TFDP2 RAD17 FGF10 CNOT7 PMF1 RBM38 RANBP2 NUP98 WAPL NPM1 TUBB RAD9B MCM5 RASA1 LMNA MRE11 HGF UBE2C CEP78 ATF2 RNF8 TTYH1 ASPM CNOT4 PLK1 HTT POLA2 TIMELESS PPP3CA MSH2 TERF1 PSMA7 PIBF1 PPP2R2D CDKN1B CCSAP TUBGCP4 POM121 RPA3 BUB3 ACVR1 CTDP1 CHMP4C ZNF268 KATNA1 CARM1 CENPA NEK2 DYNC1LI1 HSP90AA1 SDCCAG8 CENPC CEP70 APC NUP210 PSMB8 CHMP4B NEDD9 LPIN1 MAU2 NAA50 CDC14A SKP1 PPP1CB PSMA4 ZNF207 DGKZ ANK3 ANLN KIF14 HAUS8 CCP110 INHBA BORA MIS18A NUP35 FIGN KIF25 NEK9 GADD45A DIS3L2 MIS12 VCPIP1 MEN1 NCAPH ZNF365 GTPBP8 PSME3 PTEN TUBGCP5 MIS18BP1 ITGB3BP YWHAE TNKS BOD1L2 NSUN2 RACGAP1 PTPN6 TP73 MCM2 DNA2 CCNH PSMA6 PSMB6 ARHGEF2 JTB NUP205 CDC16 PSMD8 SAC3D1 NUP50 PAK5 KIF20A DCTN1 PML ANAPC1 FBXO31 FBXO5 NUP93 SNX9 HAUS6 CETN1 CSNK1D KIF23 MAPRE3 CNTROB CALM3 ACTR1A AKAP8L USH1C CLSPN HRAS MPLKIP SPICE1 RFWD3 SMC2 WNT10B POGZ PCNA KNTC1 SACK1D ENSA RPA1 CDK4 POLA1 STK26 AZI2 PSMA1 HAUS5 TTC28 SPAST MELK CEP126 SMARCA4 BABAM2 VRK1 DYNLT3 SOX4 DHFR CDT1 MITD1 CEP57L1 NUMA1 PSMC4 RCC2 CDKN2A NOLC1 TRIM71 NEK3 PRIM2 USP8 DYNLT1 TP63 NUF2 HASPIN INTS3 KIF2A CHAMP1 BOD1 E2F1 PSMB4 NSMCE2 PTPN11 ERCC6L FBXL15 ABCB1 PRKCB DSN1 WDR43 RAN CUL4A AKAP9 AKAP8 PTPA PPAT ANAPC5 ANKLE2 KIF20B CLTC RAB1A UBE2D1 NEK1 ZC3HC1 HAUS2 RGCC NCAPG2 PRKCA CHMP6 CEP164 NUP155 MCM8 CDCA5 BIRC7 ZW10 PAK4 ANAPC11 FBXW11 ZNF830 BTG2 KIF18A KLHL22 DYNC1H1 UBE2S DYNC1I2 CDKN1A DNMT3A CDK11A CCNK PSME2 CENPV PAK6 CHMP7 E2F4 BRSK2 HAUS3 PSMD4 PSMB9 MAPRE1 RAD9A ATM DYNLL1 ID4 CDC27 ORC5 CEP63 WEE1 INCENP PDS5A FOXO4 PLK2 AURKA CRLF3 KIF4B MAP4 ARHGEF10 ANAPC7 PSMD3 AURKC KIF15 CNOT8 BIRC6 GPSM2 NABP2 LMLN CDK5RAP3 CDC34 KIF18B SUGT1 EP300 WDR62 CHMP3 PSMF1 CHMP1A SMC4 PAK2 SMC3 PPP2R1A OFD1 SUN2 GEM KLHL13 PCBP4 TYMS STMN1 HAUS4 MCM3 BRD4 YEATS4 KIFC1 STOX1 STK24 NIPBL MYBL2 NUP133 PSRC1 PRKACA ABL1 NUP88 CETN3 BCAT1 PTTG1 PLK4 CEP72 HINFP SPRY2 SIRT7 SMC5 NAE1 FOXM1 CNTRL BBS4 TUBB3 RUVBL1 SEH1L KLHL42 ABRAXAS2 CEP43 GML GINS1 KIF4A EIF4EBP1 TRIAP1 NINL TUBGCP6 KHDRBS1 VPS4A ANAPC16 NDC80 NBN PPP1R12B AJUBA CDKN2C TPD52L1 CCNA1 PAX6 WASL UBA3 FZR1 RHOU RECQL5 OIP5 LIG1 CLTCL1 MAP10 CDC6 PIMREG CIB1 PSMA5 PHLDA1 PPP6C PSMD9 KDM8 NEK4 PLK3 TP53 ODF2 CNOT12 BABAM1

Column: mmc2.xlsx-Supplementary_Table_S2-Unnamed_167
Caption: Supplemental Table S2
Genes (377): DMKN ICE2 MCM3 CRABP2 ST6GAL1 PODXL FKBP5 ANGEL2 MTA3 ZNF398 FGF2 GPM6B TRIM24 CHEK2 RAD51AP1 SLC38A1 SOX2 ESF1 KIF4A RFC4 MRE11 PLCB3 SLC6A8 BIRC5 IGF2BP2 PRPS1 ZIC2 AZIN1 PIK3CB CACHD1 SNRPN NMRK2 POU5F1 PNN ARL5B MIS18A PNISR ETV4 DIDO1 RAP1GAP2 MCM4 OAZ2 JADE1 EPHA1 DIAPH2 LSR ZGRF1 CAPRIN2 ACTA1 PYCR2 LCK KIF2C LRIG1 NODAL CNMD MSH2 ADD2 RFC3 DEK SINHCAF SCNN1A DNAJB6 NAA15 NTS RRM2 HAS3 NPM3 CLDN6 MDN1 ADAM23 CDT1 SALL1 PTPN2 COBL RAD54B CER1 DCLK1 CRIPTO POLE2 M6PR CDK1 RAB3B RBBP8 UNG TMX1 EXOSC9 DDX18 LGR4 GDF3 GINS2 AURKB SLC16A1 CYP2S1 GABRA5 KPNA2 LEFTY1 BUB1B ERBB2 AASS PDK1 CCNA2 MAN2A1 LIN28A LGALS8 MTHFD1 GPRC5B ELOVL6 DNA2 EXOSC5 MYO19 VSNL1 CBX5 SLC7A3 UTF1 EPRS1 SRSF1 CCNB1 CHAF1A JARID2 COCH CDC25A BCL2L12 DPPA4 GJA1 RNF138 SRA1 NOP56 BUB1 RPS24 IDO1 GLDC ATP1A2 ETV1 TMEM177 CSE1L NFE2L3 ZNF770 IGF2BP3 LARGE2 SPRY4 SALL2 LARP7 SCGB3A2 PDCD2 USO1 MTHFD2 OIP5 KLKB1 NMU PPM1B AMD1 SEMA6A CAMKV LRRN1 MICB CCAR1 HMGB3 FRAT2 GABRB3 LYPLA1 PTTG1 DSG2 BRWD1 TNNT1 PLPP1 PARPBP SFRP2 CXADR CD24 PRPF40A TENT5B PMAIP1 DSCC1 ADA2 SALL4 THEMIS2 DDX21 PIM2 UGP2 GMNN PAICS TMEFF1 BMPR1A TUBB2B CDC20 DLGAP5 CHEK1 RRAS2 GNPTAB FABP5 ANOS1 AP1M2 GINS4 ESRP1 KIFC2 SRSF7 BRIX1 PASK HMGA1 HNRNPAB ALPL MAD2L2 SEPHS1 ILF3 PRMT3 NUP37 MIS18BP1 CASP3 ERCC6L PFAS ZSCAN10 FOXD3 HSPA4 EPCAM MAL2 PPP2R1B ZIC3 TUBB4B GAL DHFR NCAPH PAK1 GPC4 MED14 PRKD3 SYNGR3 DNMT3B TMPO NDC1 SLC13A3 TERF1 FXR1 NLGN4X MTF2 NFYB NLN ECT2 BOP1 DLG3 RARRES2 GPR19 GAD1 TNPO3 FZD5 DNMT3A GART MCM5 MGME1 EPB41L4B HESX1 SMS AEN ZNF267 POLR3G KAT7 PRDM14 PAK1IP1 GNL3 PARP1 PIMREG CKMT1A CDCA5 RRP15 SERBP1 KCNS3 ITPR3 NTHL1 SPC25 PPP2R2B PTPRZ1 USP44 GPR176 NASP RUVBL1 RCC2 NOLC1 ACTC1 LRP8 ACTN3 HELLS MAP7 NDUFAF4 MSH6 ABCE1 G3BP1 MRS2 CDC6 SSB CTSC NOP16 MCM10 MCM2 NOL11 DDIAS AKIRIN1 FEN1 PRKX NUP107 PROM1 PRIM1 SFRP1 CRABP1 ADGRG2 MCM7 INTS13 WDR12 TIA1 MFGE8 CHST7 BUB3 ZNF195 TRIM22 PCDH1 DBNDD1 MAT2A CEBPZ CYP26A1 KIF5C NPM1 TTLL12 EGLN3 NUDT21 OLFM1 SNRPA PSIP1 PLAAT3 TFAM HPS3 MAK16 RABGAP1L TDRP NCAPG2 TEAD4 IFITM1 CNTNAP2 RCC1L PRIM2 ABHD17B MCM6 KLHL7 FOXO1 FUBP1 AUTS2 NANOG NUDT1 CRMP1 PUS1 HSPA8 L1TD1 HMMR KRT8 NUDT15 TCF7L1 VRTN SORL1 ORC1 G3BP2 USP9X HSPD1 WDHD1 CBS NOC3L PUS7 C1QBP ROBO1 SLC29A1 ZNF589 SIRT1 MGST1 FZD7 HOMER1 PITPNC1 FGF13 SLC39A10 FGFR1 FANCL PIPOX

Column: mmc2.xlsx-Supplementary_Table_S2-Unnamed_168
Caption: Supplemental Table S2
Genes (40): DSCC1 GOLGA7 ZIC3 EPHA1 TXLNG HELLS GPR19 MCM10 CRIPTO NANOG CYP26A1 LPAR4 SLC5A6 ORC2 CLDN6 GDF3 CHEK2 CDC25A HESX1 DTYMK POU5F1 AEN WSCD1 EPHX3 ETV4 PWP2 GJC1 ORC1 LIN28A MYBL2 ERCC6L PRDM14 RRP9 NCAPH L1TD1 RBM4 VRTN DNMT3A PRKD3 DBNDD1

Column: mmc2.xlsx-Supplementary_Table_S2-Unnamed_169
Caption: Supplemental Table S2
Genes (831): TEKT2 BTG1 SLC7A6 RSPH9 CCL23 LHX6 PSTPIP1 NRAS JAM3 FEZF2 JAGN1 TBX5 THBS4 DCX FFAR2 GAS6 KCTD13 MITF LDHC JMY HMGB2 CCN1 ENG CCL11 PDPN FN1 CATSPERD FGFR4 CXCL12 SELPLG FOLR1 LPAR1 DNAH8 ITGA2 ITGA3 CORO1B PF4V1 CXCR1 DNAI1 EPS8 DEPDC1B CORO1A BCAR1 ITGB1BP1 EPB41L5 HTR6 HOXB9 EPHA4 PKN1 CEACAM8 POU3F3 NOTCH1 CTNNB1 STARD13 ITGA6 MEGF8 ELMO1 CCL4 NOS3 SEMA6C SPEM1 TBX20 F11R CER1 NDE1 PLXNB1 PLD1 LAMA5 PRKG1 INPP5D NRG3 CXCL9 TNFSF11 HSP90AA1 NDRG4 KITLG BBS4 CD74 DNAAF2 CXCR4 PAX6 ATP2B4 PPIA TEKT3 FOLR2 EFNA1 ITGB7 DCLK1 FGF2 MADCAM1 SEMA7A SRGAP2C MYH9 PLCG1 RELN WNT5A ITGAV CELF3 RFX3 ETS1 PGK2 SMCP VEGFC FBXO45 CHGA SLIT2 PIK3CB MMP14 LIMD1 PDPK1 IL12B SLC16A8 INPP5B F2 ICAM1 NTN1 USP24 MMP1 VCAN KIRREL3 SEMA5B FUT8 EDNRB CCL18 ILK CD2 USP9X STAT5B CRIPTO ATP1A4 SAA1 DAB1 AKAP4 DNAH6 MBOAT7 NPHP4 MERTK VIL1 SEMA4D S100A2 TGFBR1 LAMC1 CD63 P2RY12 CCL21 STAT1 LCK ARL13B HAND2 SPOCK1 ARTN CD47 SHROOM2 SHTN1 ERBB4 CXCL6 LRP5 SELE NR2E1 PLET1 FEZF1 DBH RAPGEF2 PEX13 CCDC40 DNAH17 SKI H2BC1 C5AR1 FOXB1 IL10 EDN1 IL16 VEGFA SCNN1B FGF13 JAM2 EDN3 PODXL2 PTPRO ALKBH1 TEK JAK3 AIMP1 GRB2 TBX1 CEND1 AVL9 PML CXCL14 RHBDF1 ITGB4 ITGB2 PRM3 TAOK2 APC MARK2 PITX2 NFATC2 CCL15 PLXNB3 XCL1 EPHA2 BDKRB1 CX3CL1 SORBS2 CD24 SLC9A1 CDH2 ELP3 FGF10 EPHA3 CORO1C SIRPG PPBP LEF1 SRMS RERE F2RL1 DRC4 PDE4D LTB4R2 RPS19 MMP12 SLC26A8 PLA2G1B HES1 DRD1 DISC1 CXADR LAMB1 SOX18 SPN RAB1A SOX17 SEMA5A POU3F2 SLC16A3 PSTPIP2 CHL1 CDH13 SRC FMNL1 SRPX2 USP33 APOA1 SLIT1 CFAP46 PKN3 HIF1A USP9Y ADGRL3 POU4F1 RAC1 SPNS2 FMNL3 SHC1 GLI3 CCL4L2 DCC FUT7 SIX1 CSK EDN2 CCL14 MYO1G CXCL2 SACK1D DRC1 CD34 EMP2 GLG1 GPC6 CCL5 SLC7A8 SLC16A1 CD151 TMEFF2 CCR1 PKN2 CX3CR1 NR4A2 TNS3 PLD2 PTK2 CDK5R1 SDC4 CUZD1 DMRT1 BAMBI CCL27 ELMO3 DRD2 PODXL PLAU MYO18A RHOA ITGA5 ITGB3 CACNA1I EPX CAV1 CCL22 TOR1A PECAM1 LEP APBB2 HRAS TREM1 POMK TMEM18 PLPP3 PIK3CG CCR2 B4GALT1 CD84 PTK7 SATB2 DCDC2 PTPN11 SNAI1 SYK TNN SEMA6D JAK1 S100A9 ANLN THBD DPCD PHACTR4 RAB13 SEMA4F ITGB1 DOCK8 GBF1 IL6R CATSPER3 DOK2 CEACAM6 CDK5 S100P NRP1 EMX2 SEMA4C PDILT WDPCP PLAT BRK1 FGF8 SEMA3D CSPG4 HOXA5 ATP1B3 SOCS7 THBS1 ARPC5 MEF2C ENPEP FAP PTP4A3 SLC7A10 MATK DNAH3 NANOS1 SBDS FZD3 CSF3R KRT2 PROC SELL ATP5F1B GAPDHS NME8 ATOH1 GPM6A TNP1 DNAH11 NDEL1 MAG BIN2 APCDD1 ANG BMERB1 BRAT1 SEMA3C ELMO2 MATN2 NODAL SGPL1 POFUT3 TNFRSF12A APC2 CCL3L3 NKX2-1 SLC22A16 DDIT4 VAX1 PIP5K1C C5 AAMP TMF1 TNR ITGA11 FER STYK1 TNFAIP1 COL1A2 TTLL5 PIK3CD GDNF RET SORD PAK5 GRB14 ITGAL IFNG SEMA4B ING2 NAV1 L1CAM PIK3CA IER2 ACVRL1 ASTN1 NRTN SDC3 CD244 JAML PRSS37 EPHB4 CXCL10 PTPRF SRF PLEKHG5 SOX8 LBP DRGX LCP1 SMO LYST SPATA13 CXCL1 SH3KBP1 ANO6 ANXA1 PSEN1 NTRK2 PF4 PTPRK PRKX PRPF40A CKLF MDK TUBB2B MAP2K1 CTHRC1 DNAJA1 ITGA9 ESAM ISL1 PDGFB XCL2 VCAM1 AGTR1 CCL2 NRG1 CXCL16 ADCY3 NR4A1 OLR1 WNT7A CCDC141 BSG CDK1 CCL28 HMGB1 ROPN1B NLRP12 SAA4 CTTN NEUROD4 EGR3 HEXB CCR6 CXCL13 CCL3 CAP1 SETD2 ZEB2 GPR15 RHOG KIT ITGAX CATSPER4 LYN GJA1 EPHA8 OLIG3 ARRB2 TSPAN1 ROCK1 SLIT3 PDE4B DST SDCBP AMOT FLNA PRKCD DOCK4 CDC42BPA MESP1 CCL24 RIC8A HBEGF FYN GREM1 APOB ADAMTS12 NKX2-3 MYH10 DAB2IP CXCL3 ARID5B TWIST1 CCDC88A VANGL2 PDGFRA SYNE2 CNTN2 WASF2 DNAH5 MIF EGFR NCK2 SLIRP UMOD CATSPER1 SLC3A2 EPHB1 CCL19 INSL6 AXL CALCA CFAP54 MSN ADGRE2 CTNNA2 DDR1 GATA3 FERMT1 IL12A CD248 PAXIP1 DGKZ CCL8 CCL20 SIX2 DOCK1 PRKCI LHX1 PHACTR1 FSCN1 CDKL5 OVOL2 SFTPD CD2AP CCR5 KDR GIPC1 CCL16 TNS1 CD44 CDC42 GFRA3 COL1A1 NUP85 NTRK3 PALLD TYRO3 SLC7A5 PHOX2B PTEN ANGPT1 PEAK1 DAPK2 ARF4 PAFAH1B1 ADAM17 PARVA YWHAE KIAA0319 DNER ADGRG1 EFNB2 ASAP3 SDC2 LRRK2 PIK3R1 ARX BARHL2 MIXL1 GPLD1 PPARD PLPP1 CDC42BPB CYP1B1 SHH TNFSF12 SEMA6B TNK2 ELANE PROS1 PEX7 PCM1 PLXND1 NDNF PTPRC EFHC1 PLTP NRCAM CXCL11 RHOC CD58 PTK2B GPX1 DCHS1 CCL13 DNAH7 GATA2 ERG NR2F2 TGFBR3 DNAAF6 VAV2 ARHGEF16 IL17RC NCK1 BIN3 CEACAM1 RBFOX2 PREX1 PARP9 SAA2 SCYL3 ABI2 PIP5K1A SEMA4A ITGA4 PAK4 CXCR2 S100A12 SEMA3G OGDH FLT1 MDGA1 SEMA3B SEMA3E DDX4 CCL25 CCDC39 IL1B UNK AZU1 NLRP10 FCER1G FAT2 ARC RPS6KB1 SOX1 SPAG16 S100A8 FGF19 TNF EFNB1 TNFRSF11A PROP1 IRAK4 PRSS3 DNAAF4 HRH1 CLRN1 CCKAR TBXT LGALS3 BAX SLC7A7 CCL7 TIAM1 DNAAF11 PSG2 MAPT MMP9 WWC1 ASPM SLC7A9 TMEM201 STRIP2 CCN2 SRGAP2 CELSR3 TGFB1 FOXN1 ARHGEF5 NRDC JAK2 PDGFRB CCL26 SCARB1 EPHB3 YES1 MSX2 ACVR1 WNT11 INTS13 ITGAM GSK3B CARMIL1 PROCR SLC7A11 SIX4 SEMA4G ZRANB1 ZFAND5 TSPO SDC1 VAV1 FGFR1 CCL3L1 PLEKHO1 ARSB PIK3R2 PPP1R9B GCNT1 CCR4 S1PR1 CUL3 DNAH1 SEMA3A LURAP1 BARHL1 CELSR1 CCL17 SCG2 TLX3 ANKS1A OPHN1 SLC9C1 CD48 HCK ROBO1 FOXC1 DPP4 CXCR3 CDK5R2 NET1 ATP1B1 NDN CD177 SIRPA HGF RASGEF1A SEMA3F FAT1 IL17RA FOXJ1 ADAM8 SIX3 NOX1 SELP ID1 FGR AMOTL1 ADGRA2 PTPN6 NCKAP1L CENPV TOP2B COL5A1 SDCCAG8 CCR7 ANGPT4 SOS1 PPIL2 SOX10 PTK6 PRKCQ CARMIL2 SSTR4 CXCL8 CXCL5 ZAP70 POPDC1 JUP GP6 DIXDC1 GBX2 POMGNT2 CATSPER2 TGFB2 ASCL1 PRKCZ CCL1 KRT16 GRB7 MARK1 TYK2 CCK FOXE1 SCRIB ATP1B2 KRAS DNAH2 HTR2B VAV3 IL6 NEURL1 TRPM4 PDCD10 RTN4 ITGA1 TBX21 LOXL2 P2RY1 FLRT3 AJUBA PLXNA2 PROX1 GOLPH3 SNAI2 SEMA6A ANGPT2

Column: mmc2.xlsx-Supplementary_Table_S2-Unnamed_170
Caption: Supplemental Table S2
Genes (18): SH2D1A CD3G CD5 THEMIS CD3D PRKCQ CD6 CD2 TRAT1 CD7 TNFRSF25 CD96 CD247 ICOS TIGIT FLT3LG BCL11B ZAP70

Column: mmc2.xlsx-Supplementary_Table_S2-Unnamed_172
Caption: Supplemental Table S2
Genes (71): GPR84 CLEC7A ITGAX TREM1 SLC43A2 SLC11A1 NLRP12 SAT1 LILRA1 GLUL CLEC4E TLR2 HSPA6 CCR1 TBXAS1 ADGRE2 AIF1 LST1 SLC31A2 HCAR3 NCF2 LILRB2 S100A9 TLR8 LILRB3 SPI1 CLEC5A FPR1 CLEC4D IRAK3 FCAR PILRA MCEMP1 NFAM1 SERPINA1 FCGR2A CD14 NLRC4 OSCAR CXCL16 IL1RN CLEC12A C5AR1 ASAH1 SIGLEC9 HK3 SIRPB1 SIGLEC5 MPP1 PLEKHO2 CLEC4A SIRPB2 FCGR1A HCK P2RY13 MXD1 AQP9 PRAM1 ARAP1 CSF3R IGSF6 FPR2 TYMP LILRA2 PTAFR NPL LILRA3 CD300LF TNFAIP2 FGL2 ATP6V1B2

Column: mmc2.xlsx-Supplementary_Table_S2-Unnamed_173
Caption: Supplemental Table S2
Genes (107): FBN1 COL1A1 COL1A2 THY1 PSG6 PSG11 GREM2 DSEL PRR16 APCDD1L EVC RAB3B FZD7 CDH11 PCOLCE SYDE1 LUM ADAMTS1 EFEMP2 NFIX PLAC9 SRGAP1 PDGFRA C1S THBS2 PRRX2 ITGBL1 BACE1 PAPPA CREB3L1 TAGLN VGLL3 FAP LPAR1 TMEM119 TIMP3 PAMR1 FBLN5 COL12A1 HSPB6 ALPK2 MYLK VASN IGFBP3 CCN4 LRRN4CL COPZ2 MASP1 KRTAP1-5 GLT8D2 MYL9 PRKG1 PCDH18 MRGPRF FGF7 MFGE8 IGFBP5 SYNPO2 ITGA11 STC2 CD248 FIBIN ACTA2 PSG3 CNN1 PLXNA3 ADAMTS2 CEMIP COL16A1 FBLN1 PSG9 PODN CCDC80 ELN CNTN3 DDR2 RGMB CLMP GREM1 ANGPTL2 MXRA7 PPP1R3C COL3A1 SCARF2 SH2D4A LOX MTSS2 MRC2 LOXL1 ANTXR1 FGF2 PSG5 MFAP4 C1R PDGFRB HSPB7 SGCD OLFML3 TNFRSF11B SVEP1 SYNC MXRA8 COL6A2 COL6A1 PARVA DCN ZCCHC24

Column: mmc2.xlsx-Supplementary_Table_S2-Unnamed_174
Caption: Supplemental Table S2
Genes (10): C3AR1 CFH C1R C3 C1QB C1S C7 CFD C5AR1 CFI

Column: mmc2.xlsx-Supplementary_Table_S2-Unnamed_175
Caption: Supplemental Table S2
Genes (21): GP2 GSG1 CCL3 MARCO FCN3 RGS1 NFKBIA FPR1 LAPTM5 S100A9 CFP GMFG SLC2A3 MS4A7 SRSF5 HLA-F S100A8 CCL4 SLC25A6 RNF149 RNASET2

Column: mmc2.xlsx-Supplementary_Table_S2-Unnamed_176
Caption: Supplemental Table S2
Genes (42): RRAS VCAM1 C1S MYH9 COL3A1 QSOX1 HMGA1 ITGB5 GNG12 COL6A2 RPS17 ENO1 EGR1 PRKCH EEF1G TIMP3 G3BP2 IGFBP5 TPD52L2 TFPI2 MMP1 HSP90B1 RPL10A HLA-C TNFRSF11B COL6A3 PSMD1 RGMB TGFB1I1 RPSA MMP3 CXCL1 HIF1A RPL35 DCN COL12A1 DAB2 IL6 KPNA2 JKAMP PPDPF LITAF

Column: mmc2.xlsx-Supplementary_Table_S2-Unnamed_177
Caption: Supplemental Table S2
Genes (19): PCSK7 CKAP4 CHPF RPN2 PRDX6 P4HB PTX3 IGFBP6 TFPI2 IGFBP5 COL1A1 GREM1 PKM ACTN1 TPM1 COL6A2 FST RCN3 COX6C
